Source: Rummagene, which extracts columns of genes from supplementary tables. Genes are given as human symbols even where the study used another organism, and not in the table's order.

Genes (1295): AAK1, AARSD1, ABCC1, ABCC3, ABCC4, ABCF1, ABI1, ABI2, ABLIM1, ACACA, ACAD9, ACAP2, ACBD5, ACIN1, ACLY, ACTMAP, ACTN1, ACTR2, ADAM10, ADAR, ADD1, ADD3, ADGRE5, ADNP, ADSL, AFAP1L2, AFDN, AFF4, AFTPH, AGFG1, AGO2, AHCTF1, AHCYL2, AHDC1, AHNAK, AIFM1, AIMP1, AJUBA, AK2, AKAP1, AKAP10, AKAP13, AKT1, AKT1S1, AKT2, ALDH1A1, ALKBH5, AMOTL2, AMPD2, ANAPC2, ANK3, ANKHD1, ANKRD17, ANKS1A, ANKS4B, ANKZF1, ANO6, ANP32A, ANXA2, AP1S1, AP3D1, APIP, APOOL, APTX, AQR, ARAF, ARFGAP1, ARFGAP2, ARFGEF1, ARFGEF2, ARFGEF3, ARFIP1, ARHGAP12, ARHGAP17, ARHGAP21, ARHGAP23, ARHGAP29, ARHGAP32, ARHGAP5, ARHGDIA, ARHGEF11, ARHGEF12, ARHGEF16, ARHGEF17, ARHGEF18, ARHGEF2, ARHGEF28, ARHGEF40, ARHGEF5, ARHGEF7, ARID1A, ARID5B, ARL6IP4, ARPP19, ARVCF, ASAP1, ASCC2, ASMTL, ASPH, ATAD2, ATF7IP, ATG16L1, ATG9A, ATP13A2, ATP1A1, ATP2B1, ATP6V1D, ATP7A, ATRIP, ATRX, ATXN2, ATXN2L, ATXN3, AXIN1, BABAM1, BACC1, BAD, BAG3, BAIAP2, BAIAP2L1, BANF1, BAZ1B, BAZ2A, BBX, BCAR1, BCAS1, BCAS3, BCKDK, BCL7B, BCL9L, BCLAF1, BCR, BET1, BET1L, BICDL2, BIRC6, BOD1L1, BOP1, BPTF, BRAP, BRD1, BRD2, BRD4, BRD8, BRD9, BRI3BP, BRPF3, BSDC1, BTAF1, BUD13, BZW1, C1QBP, C1orf116, C1orf174, C1orf35, C2CD2, C2CD5, C6orf132, C9orf78, CA9, CAAP1, CAMK2D, CAMK2G, CAMSAP3, CAP2, CAPZB, CARHSP1, CARMIL1, CASP3, CASP7, CASZ1, CBLL1, CBX3, CBX5, CBX8, CCAR2, CCDC6, CCDC86, CCDC9, CCDC97, CCM2, CCNH, CCNL1, CCNT1, CCNT2, CCT3, CD2AP, CDC37, CDC42BPA, CDC42BPB, CDC42EP4, CDH1, CDK11B, CDK12, CDK13, CDK16, CDKN2AIP, CDV3, CEACAM1, CEP170, CEP170B, CERS2, CERS6, CERT1, CFDP1, CFL1, CGN, CHAMP1, CHCHD3, CHD1, CHD2, CHD3, CHD4, CHMP3, CHMP5, CIC, CLASP1, CLASP2, CLCC1, CLCN7, CLDN3, CLIP1, CLIP2, CLMN, CLN6, CMTR1, CNKSR1, CNNM3, CNOT12, CNP, COASY, COBLL1, COG7, COIL, COPA, COPS3, CPSF7, CREBBP, CRTC1, CRYBG1, CSDE1, CSNK1A1, CSNK2B, CSTF2, CTNNA1, CTNND1, CTPS1, CTTN, CTTNBP2NL, CTU1, CUL4A, CWC22, CXADR, CXXC1, DAB2IP, DBNL, DBR1, DCAF11, DCAF8, DCBLD2, DCK, DCP1A, DCUN1D5, DDA1, DDI2, DDX10, DDX20, DDX21, DDX3X, DDX42, DDX46, DDX5, DDX50, DDX51, DDX52, DEK, DENND4C, DEPTOR, DHRS11, DHX29, DHX34, DHX57, DIDO1, DIP2B, DKC1, DLG1, DLGAP4, DMXL2, DNAJB6, DNAJC21, DNAJC8, DNMBP, DNPH1, DNTTIP2, DOCK1, DOCK5, DOCK6, DOCK7, DOK1, DOP1B, DPF2, DPYSL2, DSC2, DSN1, DSP, DST, DTD1, DTX3L, DUS3L, DYNC1I2, DYNC1LI1, DYNC1LI2, DYRK1A, EDC3, EDC4, EEF1B2, EEPD1, EFR3A, EGFR, EHBP1, EHD2, EI24, EIF1AD, EIF2S2, EIF3J, EIF4A3, EIF4B, EIF4EBP2, EIF4G1, EIF4G3, EIF5, EIF5B, EIPR1, ELF1, ELF3, ELOA, EML3, EML4, EMSY, EP300, EP400, EPB41, EPB41L1, EPB41L2, EPHA1, EPN1, EPRS1, EPS15, EPS15L1, EPS8, EPS8L1, EPS8L2, EPS8L3, ERBB2, ERBB3, ERCC6L, ERF, ESF1, ESYT1, ESYT2, ETV6, EXOC1, EXOSC2, EZH2, F11R, FAF1, FAM76B, FAM91A1, FARP1, FARP2, FASN, FAT1, FCHO2, FERMT1, FGD4, FHIP1B, FIP1L1, FKBP15, FKBP1A, FLII, FLNA, FLNB, FLOT1, FNBP4, FNDC3A, FOXA1, FOXK1, FOXP1, FOXP4, FRK, FRYL, FTSJ3, FUNDC2, GAB1, GAPVD1, GATAD2A, GATAD2B, GCC2, GEMIN5, GIGYF2, GIPC2, GIT1, GMIP, GNL2, GOLGA4, GOLGB1, GOPC, GORASP2, GPATCH8, GPHN, GPRC5A, GPRC5C, GRAMD1B, GRIPAP1, GRK2, GSE1, GSK3A, GSK3B, GTF2F1, GTF2F2, GTF2I, GTPBP1, GTPBP4, GYS1, H1-5, H3C15, HACD3, HCFC1, HDAC7, HDGF, HDGFL2, HEATR6, HEBP2, HECTD1, HELZ, HELZ2, HERC1, HERC2, HERPUD2, HEXIM1, HLA-A, HLA-E, HMGXB4, HNF1A, HNF1B, HNRNPA1, HNRNPA2B1, HNRNPA3, HNRNPC, HNRNPD, HNRNPK, HNRNPM, HNRNPU, HNRNPUL2, HS1BP3, HSP90AB1, HSPA4L, HSPA8, HSPB1, HSPH1, HTATSF1, HUWE1, HYCC2, IBTK, IFI16, IFIT3, IGF1R, IGF2BP2, IK, ILF3, INF2, INTS6, INTS9, IQSEC2, IRAK1, IRF2BP2, IRF2BPL, IRF6, IRS1, IST1, ITGB4, ITPR3, ITPRID2, IVNS1ABP, IWS1, JMJD6, JUP, KALRN, KANK2, KAT7, KBTBD11, KCTD12, KDM3B, KDM6A, KHDRBS1, KHSRP, KIAA0319L, KIAA1217, KIF13A, KIF13B, KIF1B, KIF1C, KIF21A, KIFAP3, KLC1, KLC2, KLC4, KLHDC7A, KLHL36, KMT2A, KMT2C, KMT2D, KPNA2, KRI1, KRT18, LAD1, LARP1, LARP4B, LARP7, LAS1L, LASP1, LBR, LCMT1, LEMD3, LEO1, LIG1, LIMA1, LIMCH1, LIMD1, LLGL2, LMNA, LMNB1, LMNB2, LMO7, LMTK2, LNPEP, LNPK, LRBA, LRCH1, LRCH4, LRRFIP1, LSG1, LSR, LUZP1, LY75, MACF1, MACROH2A1, MADD, MAGED2, MAP1S, MAP2K1, MAP2K2, MAP2K6, MAP3K11, MAP3K2, MAP3K20, MAP4, MAP7, MAPK14, MAPKAP1, MAPKAPK2, MAPRE1, MARCKS, MARCKSL1, MARK2, MARVELD2, MAVS, MAX, MBOAT7, MBP, MCF2L, MCMBP, MCRS1, MDC1, MECP2, MED1, MED12, MED13, MED14, MED15, MED17, MED19, MED7, MEPCE, MET, METAP2, METTL1, METTL15, METTL3, MFAP1, MFF, MIA2, MIA3, MICAL1, MICALL1, MICALL2, MIER1, MINK1, MISP, MKI67, MLPH, MOB1A, MORC2, MOV10, MPHOSPH8, MPRIP, MPZL1, MRE11, MRGBP, MRPL1, MRPS22, MRTFB, MSH6, MTA1, MTDH, MTM1, MTMR1, MTMR12, MTOR, MTX1, MYBBP1A, MYCBP2, MYG1, MYH14, MYH9, MYL12A, MYO18A, MYO19, MYO9B, MYOF, NAA10, NAA35, NAP1L4, NAPA, NAPRT, NBEAL1, NBEAL2, NBN, NCAPD2, NCAPG, NCBP1, NCBP3, NCK1, NCOA2, NCOA5, NCOA6, NCOA7, NCOR1, NCOR2, NDRG1, NDRG2, NDRG3, NECTIN2, NEDD1, NEDD4L, NEK3, NEK9, NELFA, NELFB, NELFE, NEMF, NF1, NFATC2IP, NFIA, NFIB, NFIC, NFRKB, NGDN, NHERF1, NHSL3, NIBAN1, NIBAN2, NIFK, NIPBL, NISCH, NMT1, NMT2, NOAZFP, NOC2L, NOL3, NOL4L, NOL8, NOLC1, NOM1, NONO, NOP2, NOP58, NPM1, NRBP1, NSD2, NSUN4, NT5C2, NUCKS1, NUCLEOLIN, NUDC, NUFIP2, NUMA1, NUMB, NUP107, NUP133, NUP153, NUP188, NUP214, NUP35, NUP50, NUP88, NUP98, OCIAD1, OCLN, OGFR, ORC2, OSBP, OSBPL10, OSBPL11, OSBPL3, OSBPL5, OTUD4, OTUD5, OTUD7B, OXR1, P4HB, PACS1, PAFAH1B1, PAICS, PAK1, PAK2, PAK4, PALD1, PARG, PARP1, PARP10, PARP12, PARP4, PATL1, PATZ1, PAWR, PBRM1, PBXIP1, PCBP1, PCBP2, PCDH1, PCF11, PCIF1, PCNT, PCYT1A, PDAP1, PDCD11, PDCD4, PDE3B, PDE5A, PDHA1, PDIA6, PDLIM1, PDLIM5, PDS5A, PDS5B, PDXDC1, PDZD8, PEX14, PEX19, PFKFB2, PGAM5, PGRMC2, PHACTR2, PHACTR4, PHC2, PHF1, PHF14, PHF3, PHF6, PHF8, PHKA2, PHKB, PHLDA2, PHLDB1, PHRF1, PI4K2A, PI4KA, PI4KB, PICALM, PIEZO1, PIK3AP1, PIK3C2A, PKN2, PKP2, PKP3, PKP4, PLA2G4A, PLAA, PLCD3, PLD1, PLEC, PLEKHA1, PLEKHA5, PLEKHA6, PLEKHA7, PLEKHF2, PLEKHG3, PLPP1, PLPP6, PML, PNKP, PNN, PNPLA6, POF1B, POLDIP2, POLR1G, POLR2A, POM121C, POR, POU2F1, PPFIA1, PPFIBP1, PPFIBP2, PPHLN1, PPID, PPIL4, PPIP5K2, PPM1G, PPP1R10, PPP1R11, PPP1R12A, PPP1R13L, PPP1R37, PPP1R3D, PPP1R9B, PPP2R5A, PPP4R2, PPP4R3A, PPP6R1, PPP6R2, PPP6R3, PQBP1, PRKAA1, PRKAR2A, PRKCD, PRKD2, PRMT3, PROM2, PRP4K, PRPF31, PRPF40A, PRPSAP2, PRR12, PRRC2A, PRRC2B, PRRC2C, PSIP1, PSMD11, PTDSS1, PTEN, PTGES3, PTK2, PTPN1, PTPN11, PTPN12, PTPN3, PTPRF, PTRH2, PUM1, PURB, PUS1, PUS7, PVR, PXN, RAB11FIP1, RAB11FIP5, RAB14, RAB3IP, RAB7A, RAB9A, RABEP2, RABGEF1, RAD21, RAI1, RAI14, RALBP1, RALGAPA1, RALGAPA2, RALY, RANBP10, RANBP2, RANBP3, RAP1GAP, RAPGEF6, RAPH1, RASA4, RB1, RBBP5, RBBP6, RBBP7, RBBP8NL, RBCK1, RBL2, RBM10, RBM12B, RBM14, RBM15, RBM15B, RBM33, RBM39, RBM42, RBM47, RBM6, RBM8A, RBMX, RCC2, REEP3, REEP4, RELCH, REPS1, REPS2, RETREG2, RETREG3, RFC1, RHBDF1, RIC8A, RICTOR, RIF1, RING1, RIOK2, RIPK1, RNF113A, RNF213, RNF214, ROCK2, RPAP1, RPL12, RPL3, RPLP2, RPP38, RPRD1B, RPRD2, RPS6, RPS6KA1, RPS6KA4, RPTOR, RRAS, RRAS2, RREB1, RRP12, RRP1B, RSBN1, RSF1, RSL1D1, RSRC2, RTN4, S100A6, SAAL1, SACK1B, SACK1H, SAFB, SAFB2, SAMD4B, SAMHD1, SAP30BP, SAR1A, SART1, SART3, SCAF1, SCAF11, SCAF4, SCAF8, SCAMP2, SCD, SCRIB, SCYL2, SCYL3, SDAD1, SDC1, SDCBP2, SEC16A, SEC23IP, SEC24B, SEC61B, SEC62, SENP3, SEPTIN10, SEPTIN7, SEPTIN9, SERINC1, SETDB1, SF3A3, SF3B1, SF3B2, SFPQ, SGTA, SH2D4A, SH3PXD2B, SH3RF1, SHC1, SHTN1, SIGIRR, SIK2, SIK3, SIN3A, SIPA1L3, SIRT1, SIRT2, SLAIN2, SLC12A2, SLC12A7, SLC16A1, SLC1A5, SLC26A6, SLC33A1, SLC35F2, SLC39A7, SLC44A2, SLC4A2, SLC4A4, SLC4A7, SLC9A1, SLK, SLMAP, SLTM, SLX9, SMARCA2, SMARCA4, SMARCAD1, SMARCC1, SMARCC2, SMC1A, SMC3, SMC4, SMC5, SMG9, SMPD4, SNAP23, SNAPIN, SNRPA1, SNTB1, SNTB2, SNUPN, SNX17, SNX33, SON, SOS1, SOX9, SP100, SP110, SPAG1, SPAG7, SPAG9, SPAST, SPATS2L, SPEN, SPHK2, SPIN1, SPRY4, SPTAN1, SPTBN1, SQSTM1, SRC, SRCAP, SREK1, SRGAP1, SRP72, SRPK1, SRPRA, SRRM1, SRRM2, SRRT, SRSF10, SRSF2, SRSF3, SRSF5, SRSF6, SSB, SSBP3, SSH3, SSRP1, ST13, STAG1, STAG2, STARD10, STAT3, STAU2, STIM1, STIM2, STK10, STK11IP, STK39, STMN1, STRN, STT3B, STUB1, STX4, STX7, SUB1, SUGT1, SULT2B1, SUN1, SUN2, SUPT20H, SVIL, SYMPK, SYNRG, SYTL1, SZRD1, TACC2, TAF1, TAF6, TAF9, TANC1, TANK, TBC1D10A, TBC1D10B, TBC1D15, TBC1D22A, TBC1D23, TBC1D4, TBC1D5, TBC1D9B, TCF20, TCF7L2, TCOF1, TCP11L1, TDRD3, TDRKH, TEAD3, TFDP1, THOC2, THRAP3, TJP1, TJP2, TJP3, TK1, TKT, TLE5, TLK2, TLN1, TMC4, TMC5, TMEM245, TMEM87A, TMEM87B, TMF1, TMPO, TMUB1, TMX1, TNIK, TNRC18, TNRC6B, TNS3, TOB1, TOM1, TOMM20, TOP2A, TOR1AIP1, TOX4, TP53BP1, TP53BP2, TP53I11, TPD52L1, TPI1, TPR, TRA2A, TRA2B, TRAF2, TRAFD1, TRAPPC10, TRAPPC12, TRIM2, TRIM24, TRIM25, TRIM28, TRIM29, TRIM32, TRIM33, TRIO, TRIOBP, TRIP10, TRIP11, TRIP12, TRIT1, TRMT1, TRPS1, TRRAP, TSC1, TSC2, TSC22D4, TSLIG2, TSR3, TTC7A, TTYH3, TUBA1C, TVP23B, TWF1, TXLNA, TXLNG, U2AF2, U2SURP, UBAP1, UBAP2L, UBE2O, UBE4B, UBN2, UBR4, UBTF, UCHL3, UFD1, UIMC1, UNC45A, UNG, UPF3B, URI1, USO1, USP10, USP15, USP24, USP34, USP4, USP47, USP5, USP54, USP8, USP9X, VAMP3, VAMP8, VAPA, VASP, VCL, VDAC2, VIL1, VPS35, VPS50, WAC, WAPL, WASHC2A, WASHC2C, WBP11, WDFY3, WDR11, WDR13, WDR20, WDR44, WDR55, WDR62, WDTC1, WFS1, WIPF2, WIZ, WNK1, WNK2, WRAP53, WRNIP1, XRCC1, XRCC4, XRCC6, XRN2, YAP1, YBX1, YBX2, YBX3, YEATS2, YIF1A, YTHDC1, YTHDC2, YY1, ZC3H11A, ZC3H13, ZC3H14, ZC3H18, ZC3H4, ZC3H7B, ZC3HAV1, ZC3HC1, ZCCHC8, ZDHHC5, ZFAND5, ZFC3H1, ZFP36L2, ZFYVE16, ZGPAT, ZHX1, ZMYM2, ZMYM3, ZMYM4, ZMYND8, ZNF185, ZNF281, ZNF318, ZNF574, ZNF609, ZNF638, ZNF687, ZNF787, ZNF830, ZNRD2, ZNRF2, ZRANB2, ZSWIM8, ZYX, ZZEF1
Column: 41467_2025_58992_MOESM2_ESM.xlsx-Supplementary_Data_8-Unnamed_23; 41467_2025_58992_MOESM6_ESM.xlsx-Figure_3a-Unnamed_23

Genes (31): BRD4, CBX3, CBX8, CHD1, CREBBP, EP300, FOXA1, FOXP1, GTF2I, HCFC1, LMNB1, MAX, MED1, MED12, NFIC, NIPBL, PML, POLR2A, POU2F1, RAD21, RBBP5, RBCK1, RBL2, SIN3A, SMARCA4, SRC, TAF1, TCF7L2, TFDP1, TRIM28, UBTF
Column: 41467_2025_58992_MOESM2_ESM.xlsx-Supplemental_Data_9-Supplemental_Data_9_Potential_activated_transcription_factors_of_GPX4_in_LGX818_Cetuximab_treatment; 41467_2025_58992_MOESM6_ESM.xlsx-Figure_3b-Potential_transcription_factors_of_GPX4_from_hTFtarget_database

Genes (16): CBX8, CHD1, EP300, FOXP1, GTF2I, HCFC1, MAX, NFIC, NIPBL, PML, POLR2A, POU2F1, RBL2, SIN3A, TCF7L2, TRIM28
Column: 41467_2025_58992_MOESM2_ESM.xlsx-Supplemental_Data_9-Unnamed_2; 41467_2025_58992_MOESM6_ESM.xlsx-Figure_3b-Common_transcription_factors

Genes (6): GPX4, HMOX1, SLC40A1, SLC7A11, TFRC, TP53
Column: 41467_2025_58992_MOESM6_ESM.xlsx-Figure_1e-Unnamed_11

Paper: PMC12003730 (part 2 of 2)
